Paper: PMC13647634
Gene lists read by software from the paper's tables and supplementary files (Rummagene). Names were converted to human gene symbols, whatever the organism studied; row order is not kept.

Column: 12915_2026_2683_MOESM1_ESM.xlsx-TableS5-Unnamed_1
Genes (154): ACP7, ADH5, ADISSP, AEBP2, AGMAT, AIFM2, ANKRD50, ANO1, ANXA13, AP4E1, ARSA, ATP5F1B, ATP7B, AVP, BBX, BICDL2, BPHL, BSCL2, BTD, CAPZA1, CASR, CCL20, CCNA1, CD4, CD99L2, CDCP1, CDK15, CEP85L, CFL2, CHRNA5, CLYBL, CNOT1, CORO6, CSF3R, CTDSPL2, CTSZ, CUL9, DDX59, DHX36, DLAT, DLST, DNAJB2, DOCK3, DRAXIN, ECE1, EPHX1, ETNK2, FABP7, FBXW5, FHDC1, FIGLA, FKBP14, FUT9, GLB1, GPNMB, GPRC5D, GPX2, GRM7, GRN, H1-0, HAS3, HDC, HES5, HKDC1, HMCES, HOGA1, HPS3, HTT, IGLL1, IGLL5, INPP5B, KCNT1, KLF3, LAMA4, LPGAT1, LRPPRC, LRRC56, LSR, MARCO, MASP1, MEIS3, METTL16, MFAP4, MFAP5, MICALL1, MID1, MIEF1, MINDY2, MLH3, MMP24, MPHOSPH6, MRPS18A, MRPS23, MRRF, MSTO1, MTCL2, MZT1, NAGA, NFU1, NIPAL4, NLRC3, NR4A1, NRBP1, NTMT1, NUP160, NUP214, OFD1, P2RX7, PALLD, PALS2, PCIF1, PCSK9, PNO1, PPP5C, PPP6C, PRKAR1B, PSD, PTPRH, RAB1A, RABGGTB, RBL1, RGCC, RGMB, SACS, SELPLG, SETD7, SLC22A5, SLC27A6, SLC29A2, SLC39A9, SMARCE1, SNX6, SPINK4, SRP68, STING1, TAAR1, TCAIM, TELO2, TMEM229B, TMEM97, TMPRSS7, TNR, TOMM7, TRAK1, TRMO, TTC28, VCAM1, VWA7, WDFY4, WDR3, WDR62, YAF2, ZKSCAN1, ZNF341

Column: 12915_2026_2683_MOESM1_ESM.xlsx-TableS9-Unnamed_1
Genes (229): ACAP1, ACSS2, ADAMTS1, ADAP2, ADCY7, AHCYL1, AHNAK, ALDH7A1, ANKRD61, ANKRD63, ANO1, APBB1IP, AQP4, ARF6, ARHGEF17, ATP10B, ATP6V1B2, AVP, B2M, C1QA, C1QB, C1S, CALCOCO2, CALD1, CAPN9, CASP8, CASR, CAV1, CCDC40, CCL16, CCL20, CCL4, CD6, CD86, CGNL1, CHCHD1, CLDN1, CMTM3, CNIH3, COCH, COL1A2, COL6A3, COLEC12, COX18, CTDSPL2, CXCR3, CYBB, CYGB, DAPP1, DCN, DCTD, DENND2A, DGLUCY, DIPK1C, DNAJC5, DOCK2, DOCK9, DOK2, DPT, DSG2, DTYMK, DUSP1, EEF1A1, EGFL6, EHF, ELAPOR1, ELF1, EMX1, EPHX4, ERN2, ESPN, ETS1, EXOSC1, EYA2, FAP, FLRT3, FMO5, FRRS1, FRZB, FZD3, GAB3, GDPD2, GGT5, GLIPR1, GNAQ, GNB1, GPATCH8, GPRC6A, GPT, GRIN3A, GSC, GSTO2, GYS1, HAGH, HCAR2, HES5, HIC1, HIF1AN, HIVEP1, HMX2, HSPA5, IFT46, IGLL1, IKZF1, IL16, INPP4B, IRF7, ITPKB, JAK3, KCNIP4, KCNJ16, KIAA1755, KLF3, LAG3, LIN7A, LRP11, LUM, MC2R, MCTP1, MECR, MEDAG, MFAP2, MGP, MMP2, MYADM, MYH16, MYO1G, MYOF, NCF1, NCF2, NCKAP1L, NDUFB11, NDUFS1, NEK6, NLN, NLRC3, NOP53, NPHP4, NR1I2, NR4A1, NRG4, NSA2, NWD1, OLFM1, OLFM4, OR10AG1, OR2K2, OSR1, OSR2, OXSM, P3H4, PAK2, PALM3, PCK2, PDGFB, PDGFRL, PDLIM4, PDLIM5, PECAM1, PHACTR2, PHGDH, PHLDA2, PIK3AP1, PIK3CG, PIK3R1, PLEC, PLEKHG1, PLEKHG2, PLOD2, PNO1, PODN, POLR2D, PPEF1, PPP1R15B, PROCA1, PRRX1, PRSS35, PSAT1, PTGIS, PTPRB, PTPRM, RAI14, RD3, RGS18, RGS20, RILP, RND2, RNFT2, ROBO3, RPL14, RPL27, RPL36A, RPL37A, RPS11, RPS26, RSL24D1, RUNX3, S100Z, SDC4, SDHAF2, SERINC2, SFRP2, SGK1, SH3BP2, SLC41A1, SLC46A2, SLC46A3, SOD1, SOX4, SYNPO, TBC1D10C, TBCK, TEC, TFAP2A, TFAP2C, TGM5, TMEM47, TNFAIP6, TNIP2, TOX2, TPPP, TRIM65, VEZT, VIT, VSIR, WIPF1, YRDC, ZC3H12A, ZNF703

Column: 12915_2026_2683_MOESM1_ESM.xlsx-TableS12-Unnamed_1
Genes (82): ADAMTS1, ALDH1A2, AMD1, BHLHE40, C1QA, C1QB, CALD1, CAPN9, CASR, CAV1, CCL16, CD209, CDO1, CILP, CLDN1, CNFN, COL1A2, CXCL14, CXCR4, DHH, DPT, DRAXIN, ENO2, F13A1, FKBP5, FRZB, FUT9, GGT5, GRWD1, GSC, HEMK1, ID3, IFITM5, IL16, KCNIP4, KLF3, KLF7, LAMB1, LUM, MCEE, MCFD2, MGST1, MRC2, NEDD9, OBSCN, OLIG2, OR2K2, OTOP1, PDE4D, PDGFB, PDGFRL, PIK3R1, PLEKHG2, PPEF1, PRRX1, PTGIS, PTPRB, RGS20, RPL27, RPS26, RPS29, RRAD, SBSPON, SELENBP1, SGK1, SGMS2, SLC25A11, SLC6A6, TAAR1, TAS1R1, TFAP2C, TMA7, TMEM204, TNC, TNFAIP6, TPPP, TXNRD3, TYRP1, UBE2V2, VSTM2L, ZBED4, ZC3H12A

Column: 12915_2026_2683_MOESM1_ESM.xlsx-TableS15-Unnamed_1
Genes (60): ALAS1, ATP6V1F, AVP, BHLHE40, BTD, CASR, CCL16, CDCP1, CHRNA5, CLHC1, CREM, DUSP1, ENO2, FABP7, FHIT, FIGLA, FKBP5, FRZB, FUT9, GPX8, HDC, HMCES, HTT, IGLL1, IGLL5, ITGA8, KCNIP4, LPL, LSR, MFAP5, MID1, MRPS23, MXRA8, NLRC3, NR4A1, NRM, OR5K4, P2RX7, PALLD, PALS2, PARP4, PDLIM4, PHGDH, PIF1, PTGIS, PTPRB, RASL11B, RBL1, RNF8, SACS, SCUBE1, SLC27A6, SLC40A1, SPINK4, TAAR1, TAAR2, TNC, VPS50, VWA7, ZBED4
